Paper: PMC10160543
Gene lists read by software from the paper's tables and supplementary files (Rummagene). Names were converted to human gene symbols, whatever the organism studied; row order is not kept.

Column: ETJ-22-0212.nxml--Gene_group
Caption: monoallelic, 10 biallelic were detected in 65% (n = 31) of all the patients (**Table 3**)  Variant frequency in targeted genes by diagnostic groups of PCH-PHT and TCHMonogenicDyshormonogenesisDUOX2TPODUOXA2SLC26A4SLC5A5IYDDUOX1Resistance to thyrotropinGNASThyroid dysgenesisFOXE1NKX2-1NKX2-5GLIS3Total number of variants
Genes (12): DUOX1 DUOX2 DUOXA2 FOXE1 GLIS3 GNAS IYD NKX2-1 NKX2-5 SLC26A4 SLC5A5 TPO
